Paper: PMC13524468
Gene lists read by software from the paper's tables and supplementary files (Rummagene). Names were converted to human gene symbols, whatever the organism studied; row order is not kept.

Column: v1.xml-Table_4-Gene; mmc5.pdf-0-Gene
Genes (5): BMP4 RARB OTX2 SOX2 ABCB6

Column: mmc1.pdf-0-Genes_for_ASD_Aniridia
Genes (11): PITX3 B3GLCT CPAMD8 PAX6 CYP1B1 PITX2 GJA8 PXDN COL4A1 FOXE3 FOXC1

Column: mmc1.pdf-0-Genes_for
Genes (12): STRA6 VSX2 ABCB6 TENM3 GDF3 RARB CRYBA4 SOX2 RAX ALDH1A3 OTX2 BMP4
